Source: Rummagene, which extracts columns of genes from supplementary tables. Genes are given as human symbols even where the study used another organism, and not in the table's order.

Genes (6): BRD2, DHDDS, MLX, NDP, RB1, SIRPA
Column: v1.xml-Table_1-Ligandc

Paper: PMC11568903
